Paper: PMC12497635
Source: Rummagene, which extracts columns of genes from supplementary tables. Genes are given as human symbols even where the study used another organism, and not in the table's order.

Column: Table1.docx-0-Unnamed_0
Genes (85): FABP5, ELF3, TFF3, SYT7, HSPD1, IFI27, ALDH1A3, GLRX, PDGFB, HK2, COL5A3, NOS1, DDIT3, LOX, HILPDA, EFNA1, DKC1, TGFA, RPL36A, BPI, ANXA5, PROK1, SIRPA, BCL2L2, PLIN2, EPO, CA9, BIRC2, DR1, PFKL, HERPUD1, PSMD9, PNN, HMOX1, CITED2, MT-CO2, NFIL3, SGSM2, INSIG1, BTG1, TBPL1, EGF, GBE1, BNIP3L, SLC3A2, PIM1, VEGFA, ENO3, CCNG2, ELL2, MT-CO1, P4HA1, NDRG1, FOS, VEGFC, DDIT4, PLAUR, POLM, CCT6A, BCL2L1, TFRC, HGF, ANGPTL4, TP53, MPI, BIK, SAT1, NFKB2, ACAT1, RIOK3, SLC16A1, PGK1, ALDH1A1, SLC20A1, RELA, PLOD2, PPAT, CTSD, ADORA2B, HIF1A, SIAH2, TCEAL1, TF, IGFBP3, KDR
